Paper: PMC11701993
Source: Rummagene, which extracts columns of genes from supplementary tables. Genes are given as human symbols even where the study used another organism, and not in the table's order.

Column: main.nxml-Table_4-Unnamed_0
Genes (9): ACAN, ADAMTS1, ADAMTS5, COL2A1, COMP, CXCL8, IL1B, IL6, MMP13
